Paper: PMC12264339
Gene lists read by software from the paper's tables and supplementary files (Rummagene). Names were converted to human gene symbols, whatever the organism studied; row order is not kept.

Column: Table3.xlsx-DEPs-Unnamed_2
Genes (1521): NPM3 PGP SLC38A4 NLRX1 TOP1 RNF170 PPAN SCYL2 NOP2 KANK2 CLN6 PIK3AP1 OMA1 UBQLN4 DDX46 SRD5A2 CD34 NNT NES CSE1L SYNGR2 CCDC9 PYGM PPIL2 SLC39A14 TTI1 GALNT2 CYP4A11 GCLC ACADM HAL GLMN GABARAPL1 PHYH KYAT3 PPP1R14B GSDME RBM25 NAPRT ASGR1 COQ6 TSPAN9 SEC14L2 BAG6 P3H1 CTNNBL1 VTN ACOT1 CYP4A22 FN1 UGT1A1 DHX15 UQCC2 PLSCR4 CD163 HOGA1 MRPL41 NUP160 MRPS23 PRPF4 SCRN2 TST TTPA ATP6V0D1 NASP MCM7 ACSL6 WDR5 TM9SF4 AHSP FXN EIF4EBP1 TRIP13 PALM2AKAP2 SLC12A7 PDCD6 MRPL43 PLPBP TRIM28 IPO7 RBM4 CEACAM1 BCKDHA ENO3 ACSL5 CHERP SRSF3 CTPS1 WDR12 GTPBP1 LAP3 PTPRE TTPAL FBLN1 ABCF2 SF3B6 PURB JPT1 SLCO1B3 NCBP1 HPD SERPINA7 AKR1C4 DDX47 GCSH ASS1 NUP214 G6PD CES1 PGRMC2 TIPRL GNPDA1 NUDCD3 CPS1 NDUFAF4 NDUFB9 NAT10 HNRNPR ATP2B4 NELFB SRM SLC30A7 PTMA TRA2A ADH1B RDH16 NDRG3 IWS1 CLEC4M DBR1 UBE2I WDR24 HSD17B2 LSP1 NAP1L1 GRWD1 CAPRIN1 TMEM87A GSTT1 ARFGEF1 GAR1 AGL PES1 DNAJB11 DUT DNAJC19 GMPS ABAT G3BP1 MT2A ATP6AP2 XPO1 PFDN4 BLOC1S3 MRPL24 COX8A HADH MRPS34 FMR1 BCKDHB IYD GATM MT1F TPMT ALDH3A2 CYP2A7 CYP8B1 SPNS1 FDXR S100P PC PRPF40A CBX3 SART1 VAMP5 RECQL5 CYP2B6 GYG2 ADI1 PTGR1 ILK ANXA2 EP300 GDA WRNIP1 ATP11C GTF2I ITPA LAMB1 DECR1 CSTF3 AK4 GLYCTK ATP2B2 SUB1 PPBP CYP4F2 SF3A1 STAB1 PNPO TOMM5 ZNF850 FBXO22 FNBP1L GOT2 APOA4 PPWD1 LYRM1 C11orf98 TMT1A GAS2 GALM SHPK GADD45GIP1 AFMID PPL RFC1 MAGOHB CTPS2 EPHX2 DPP4 GOLT1A LRRK2 SF3A2 CBS VPS28 SNRPE CHMP2B SNRPD1 SDHC BRI3BP TOMM40 DAO XTBD1 BLMH ACOT7 MBL2 ABHD14B NOP58 NUP98 UNK TTC39A NKX2-2 GLOD5 CNOT1 ALDOB NAAA ADSL SIGLEC1 SAFB IDNK H2AC20 MOCOS TP53I3 HMGN1 ILF2 PIGK HEBP1 DDX42 AIFM1 CST3 CLYBL G6PC1 MCRIP1 HDHD3 THNSL1 ATXN2L HAO1 HACL2 POLR1C NHERF2 LHPP RRP1 PCCA ABCA6 NDUFV1 ITGA1 ACADL CUL4B MRPL18 TMBIM6 XRN2 CACNA2D1 UBE2G1 ILF3 SAT2 PCBP3 AKR7A2 UPP1 BPNT2 APOA2 LIG3 THAP4 AP3M1 RGN PSME3 SOS1 GLUD1 ADAR ACSM5 DAP3 ITGA6 CAD ALDH1A1 TAP1 RBM3 RTP3 QDPR AHSG LDHD ETNK1 LCMT1 CHD4 AADAT APOC3 ALDH9A1 SIRT5 HIBADH GBE1 SUMO2 AAAS CD2AP STAU2 ASMTL EI24 PUM1 POGLUT2 AKR1A1 RMDN2 SLC37A4 ATP6V1C1 POLE3 FAM169A PRPF6 ALYREF SLC25A42 NDUFB8 MBNL3 ACLY NMRK1 SMC1A BCLAF1 CIDEB MLLT1 TXNDC12 SLCO2B1 COMT IMPDH2 GRAP DNAJC9 TBCD EHD3 SRSF9 AKR7A3 CCDC124 NIT2 SDHA OGDHL HDAC1 EVA1A C2 CTR9 HM13 SERINC1 BCAS2 TBL3 SERPINA1 ITPR2 ARL2 IPO5 YWHAZ PEX11G MACROH2A1 NOP56 SNRNP200 SIAE GNMT UQCC3 MCEE APEH RDH11 PDS5A DHTKD1 SULT1C2 CLRN3 SMC3 PSIP1 MYADM NAXD CYP2C9 YTHDF1 PALMD PPP6R3 EMG1 MKKS DNMT1 UGT2B7 NCOA5 SLFN11 FAM50A HAO2 DDT PRPF3 H2AX FAU PLPP3 ATP1B3 SCAF8 H6PD TSPAN13 CDNF SNRPD2 BROX GTF3C2 TXNRD2 MCU SLC22A7 MTREX SYMPK ZNF22 SLC35A3 PRPF8 TMEM179B HAAO TACC3 KHDRBS1 CD46 MGST1 GBA1 HCCS RCN2 ACOX2 GPD2 MACROD1 PSMG2 ATP6V0A1 REEP6 PCBD1 AGMAT GPX2 RPRD1A ENAH MAOB PLOD1 BAAT TBL1XR1 CSNK2A1 SLC13A5 DBI NUP58 MCCC1 SF3B2 LGALS3 FEN1 GLRX ZNF706 PRKDC WFS1 ACSM3 F2 MCMBP GAMT NELFE CBR1 CYP1A2 NDUFA7 PFDN2 IQGAP2 SFN MAT1A HPGD HSD17B8 MAGED2 C1orf50 PRCC PNKP CDH13 ZFPL1 ATP6AP1 GJB1 CALU PHKA2 HMGCL TRMT61A MT1X MMAB SLC25A24 IL1RAP AGT RCL1 BKGD BAG2 CYP2C8 DHX9 NID1 CYB5A UQCC1 SFPQ AADAC NNMT PXDN SCD YIPF3 MTTP FKBP9 RFC4 ANP32E IPO9 SMARCE1 TMPO ECHDC3 MRPL55 TNS1 U2SURP ACSM2A MMP15 ZRANB2 DDX18 ATP5F1D DDX17 MTARC2 MAOA ACADS OTC PDAP1 DLGAP4 RRAGD ADK ASGR2 MRTO4 CTSF CBR4 DNAJC5 SET FGGY PRPF31 CLNS1A MRPS7 PLEKHF1 PPIH FRMPD1 DTYMK HMGB2 COX20 VIPR1 NIFK ZNF384 BCKDK MASP2 IRF2BP2 VWA8 SLC25A20 UROC1 SNRNP40 ACACA RUVBL2 RNPS1 PPM1G MT1E C2orf72 IGF2BP1 CRTAP KLC2 SERPINB1 MRPL12 SMARCA5 SLC16A2 ALDH7A1 MYO6 ADH1A ALDH6A1 SERPIND1 KIF5B SMAD2 CPQ SERF2 ATPAF2 SDC2 MPC2 MAGOH SF3B1 RPS4Y1 PRMT1 HTATSF1 SSBP1 TMEM205 STEAP1 GPHN AOC3 USP39 COPS7B FAM91A1 COLGALT1 RBM8A BANF1 PHF3 HARS2 NVL APEX1 GBA3 TRMT1L NONO CYP4F11 TOMM34 LSM4 MRPL17 FUCA1 DARS2 CA5A ACTG1 GYS2 PHKB GNAO1 ESD SMARCA1 ARF6 PPIG RAP2C CKAP5 ALAD ACSS2 TRAPPC1 RRAGA MT-ATP8 HSD17B6 PCNA MARCKSL1 CHORDC1 PHYKPL UFSP2 MRPL2 NADK2 BOP1 EIF2A DMTN PRUNE1 CHMP4B SFT2D2 GPR107 CMTM3 DOLPP1 GRB14 MCM2 SMAP1 NDUFA12 PUF60 ALDH18A1 CPT2 CNIH4 NUP54 CSTF2 ECHS1 SUMO3 MRPL19 SNRPD3 ZFHX3 NCBP2 GNG7 RAB6A ECHDC2 MAN1B1 PCOLCE LSM3 CISD3 SQSTM1 PLBD2 PTMS SEPSECS MGMT ADH6 TPR CLEC4G CIAO2B MTNAP1 PHGDH PIGBOS1 ENSA MCAM SFXN5 FCGR2B FKBP4 TKFC LUC7L MRPL11 HP SULT2A1 CYP3A5 DBT COQ5 THOC2 COX15 HNRNPUL2 PGM1 SLTM HSPH1 TAF15 MTHFD1 MYO1B EIF4A3 CNOT9 SF3B4 RASA4 ECI2 DKC1 SLC11A2 HSD11B1 DDX21 STEAP3 XRCC5 MRPL9 MRPS30 GCDH GGH CYP2E1 SMCHD1 ARL6IP6 HSPA4 PDLIM2 PTPRF MRPL37 ZNRD2 GPD1 COQ7 CCDC12 TPD52 GBP2 NAA15 MPDU1 LEMD2 MCM4 AGRN GGTLC1 VIL1 SPTBN2 PECAM1 GNE ARG1 PSMG3 RCC2 JTB NIBAN1 DDX23 PHF5A GPAM PON1 NMI SUPT16H PLP2 UGT1A4 HDAC2 SCP2 MMUT FTL TIAL1 ALDH4A1 ABHD12 VNN1 TBC1D25 NUDT6 MRPS35 NIP7 NDUFA1 SF1 NTPCR UGT2B11 MCCC2 CAT DNPEP LSM5 CMBL CA14 AGPAT2 FBL ACAD11 UGT1A9 TATDN1 MCFD2 PFDN5 PAK1IP1 PSAT1 CES2 RUFY1 HLA-G BLVRB SLC25A16 H1-5 COBLL1 G3BP2 LACTB SFXN2 DMD AKR1C3 NT5C2 CPSF4 SLC38A10 ALDOA NDUFV2 NDUFS1 HACL1 SART3 CFHR3 DHRS4 SRC STK3 TMEM9 CPSF1 SULT1A2 DDX5 MSI2 AKTIP RETSAT F10 SERPINA5 SLC27A2 HUWE1 APOE GCHFR FXR1 COQ9 NDUFA10 CDC5L MYLK PKP2 BAK1 ASPG UPB1 SLC23A1 SNRPB2 U2AF2 FCGRT BCO2 FAH HDAC6 XPOT KPNA4 HNRNPA1 SSB IGF2BP3 DDX39A SLC27A5 RPRD2 SMARCB1 PECR CRYZ PLOD2 SLC19A3 PTGR3 PRKAA1 IKBIP BCCIP STARD5 SYNGR1 YRDC KPNA2 HGF KLC1 DPY30 DCTPP1 SDSL NUP50 CDV3 VWA1 MRPL42 NARS1 HADHB UPF1 CDC42BPG SUPT4H1 UBQLN2 DEK SELENOO ACSF3 ETFA AGFG1 RBP5 PCK2 CLCN3 TANC1 DDX3X SDF2 MOV10 MYO1C ACAT1 UBE2M ELOVL1 NR2C2AP GNG12 XDH TTC12 DDAH1 XYLB FERMT1 SYPL1 NPC1 SLC35E2B ITGAX CA2 PRRC2C CYP2J2 TMEM123 ETFRF1 STEAP4 NUP62 PRKAB2 SF3A3 CCAR1 ALDH1B1 ACAA1 FABP1 ACOT12 EFEMP1 PPIL1 HABP2 SMG8 SRP14 DMGDH MMP14 MRPS28 REEP5 TCERG1 AMT PNN MCM6 UBE2E2 ACBD3 ADH1C NOLC1 NRDC NUP133 RSL24D1 GGT5 PWP1 ANGPTL6 CYP4F12 PRPF19 CDKAL1 HMGCS2 RBM12 MRPL32 PRKCI FRK VPS51 RHEB ACTL6A SQLE VCAN ISOC1 BDH1 TOP2B RFC3 TKT COA7 HAT1 THOC3 TOMM40L PUS1 CNOT3 DHRS1 SRSF11 SIL1 SMARCC2 RPAP3 STARD10 FCN2 CYRIB TAGLN2 DNAJC10 RBM28 RHOB SNRPB NPM1 HINT2 KMO PCCB ZSCAN29 ERLIN2 DBN1 ESPN NUDCD1 NEU1 CDO1 AATF KHK SAFB2 PLIN2 GSTA1 TMEM70 PRODH2 SRRM2 HSDL2 ACAA2 RBBP4 GSTZ1 NUP210 NUP37 NRBP1 PLOD3 PGRMC1 TOMM6 GALE METAP1D SLC39A1 TMEM38B AMDHD1 RBKS COX6A1 H1-10 MAPRE1 LIPC MRPL38 TCOF1 FMO3 DCXR FAF1 ENTPD5 CBX5 APOL3 CBX1 AGTRAP AKR1D1 RUVBL1 RPS6KA3 CDC73 RBMX MRPS18B LOC102724023 HGD RBM39 FAM32A SAE1 PIGS EFTUD2 UBAP2L SMARCC1 ANP32B CLU DR1 ERMP1 CSTB PEBP1 PSEN1 C4B ACY1 DDX3Y ACSL1 WDR11 PDLIM5 PALM3 PIPOX EIF5B SLC35D1 GALT DPYS TTC38 ENG SOD1 CRAT FBP2 HNRNPU STBD1 MMAA MSH2 BOK MCM5 CD93 ALDH5A1 SORD ASH1L EXOC3L4 MRPS11 SUOX NAA50 AQP9 BPHL SULT1A1 DYNC1LI1 BZW2 PPP1CC AOX1 TTC36 SLC2A2 ADHFE1 YEATS4 MYH16 RAE1 NFXL1 FERMT2 PSPH ACMSD SNX27 SUPT5H ESRRB GLS GSTA2 TM9SF3 MZT2B SLC17A5 CCDC134 SUMO1 SRP9 UGT2B15 SLC12A9 GNS RNF121 TGM2 PPP3R1 SORBS2 SEC22A TMCC3 RFC2 PFDN6 FTCD TMT1B SLC38A3 ARGLU1 SEC23B CLIC2 FBP1 ARFGAP3 BHMT2 IMPA1 MRPS9 CPD TNXB STK4 FMO4 FARSB CLIC1 UBL4A SCAMP4 MT-ND6 PCGF6 MRPL23 RRP7A TMEM237 RIDA ABHD6 ASPDH TNIP1 AQR UNC45A TLCD4 MTFP1 TRIM24 CCDC92 SHMT1 SGCD HADHA PARVA SNRPA1 MSH6 IARS1 SERPINH1 FUOM ADH4 CYP7B1 UAP1 ENPP4 ACOT13 TPD52L2 PEMT HSPA1L CANT1 LONP2 ALDH8A1 SIRT3 GLYAT ACSS3 SLC33A1 AASS RNMT SDHB STIP1 FGFR1OP2 ENPP1 BAIAP2L1 OGFOD3 TTC1 PSPC1 GUCY1A1 AKT1S1 UBE2A PEA15 OSTM1 PCTP TCEA1 AK3 GIMAP4 TMEM230 POLDIP3 DYNLL2 SPRYD4 FUS AARS2 PAFAH2 PARP1 ENY2 JPT2 OIT3 STMN1 C6orf120 COXFA4 PALLD PTPN1 MCM3 ACOX1 VBP1 ATRN ECI1 NDUFV3 INTS10 TOMM22 LNPEP MRE11 PPME1 LIMS2 DAB2 TFRC PHYHD1 ABCG8 IDH2 IVD TJP3 DNAJC25 EPHX1 HCFC1 RSL1D1 MT1H PAFAH1B3 FMO5 PON3 MRPL50 FUBP1 UGT2B17 NCSTN VMA21 ARPIN P4HA2 NUCLEOLIN RECQL GUCY1B1 ABCB11 EHHADH PODXL CHDH RUNX1 ADSS2 ETFB RPP30 BCAM LPCAT1 DDX6 FIP1L1 CACYBP ACACB DNAJC13 SLCO1B1 HNMT RALY CHLSN SGCB PBLD HSPBP1 NDUFAF3 MRPL16 CPTP MPST SELENOM ZNF622 TSNAX RANBP2 PAH SLC35B2 CFL2 HMGA1 HIBCH SORBS3 CD81 ENOSF1 AKR1B10 CA1 PYCR2 TAPT1 GOT1 CNDP2 YTHDF3 CHN1 CKAP4 HMOX1 NXF1 MICU2 HMGB3 GLDC NSUN2 ADH5 ACO1 PCK1 WDR4 TOMM20 PELP1 CYP2D6 MVP CYP39A1 ACADSB XRCC1 PFN2 SIGMAR1 TIMM17B NAT8 BHMT YLPM1 AGXT NDRG1 UGP2 THEM4 BRIX1 KYNU POLR2E GLYATL1 CLDN1 CD302 RRM2 FYN UGT2B10 TSR1 NUP93 F13A1 CYP4V2 TES THY1 NUP107 MTA2 TNS2 FAHD2A ASL DYNLT3 EIF4G2 NSUN6 RAB23 NAA10 U2AF1 GOLPH3L FDX1 ACAT2 ECHDC1 CAVIN2 MSRA FKBP10 IDH1 WDR82 BOLA1 TXNRD1 SARDH SMU1 TM9SF1 TXNL4A MPC1 HDDC3 TBCE BDH2 ACSL3 ABCD1 CYBRD1 INTS3 PPIF HNRNPUL1 MYBBP1A RRS1 GET4 SEPHS2 PXMP2 PPIC YKT6 CERS4 MRPS17 FXYD1 MOB4 ETFDH RAB17 ALDH2 GSTO1 MARCO ERICH5 ETNPPL TFIP11 RBM17 MTHFS HSP90AB1 PDIA5 PIGU ACBD6 VSIG4 MRPL4 IDI1 BUB3 CHMP3 ACYP2 CRYL1 PPP4C CAPG MRPL15 LSM2 ERLIN1 PLVAP TMEM165 MRC1 H2AC21 GOLT1B IGF2R GLS2 ACSM2B GARS1 MRPL40 HBB NDRG2 LRRCC1 IPO4 XPO5 COL18A1 TMEM263 UBA2 ALDH1L1 NUDT1 ACADVL POR WBP2 CREG1 PLTP SUCLG2 RPL36A ALKBH7 NUP85 SRRT TAP2 SLC1A5 C19orf53 HLTF B3GALT6 LBR SNRPF ZPR1 NANP MRPL44 SMARCA4 SUCLG1 CIRBP CD2BP2 MGST2 FECH PKM ATP2B1 CYP27A1 PYGL SULT1E1 SCO1 DGLUCY CD4 MRPL52 COQ3 SERPINF1 MVK NUP155 SOAT1 CYP4F3 SCLY NQO2 ITPRID2 SSRP1 LARP7 PAF1 SULT1B1 PAK1 LPA PACSIN3 NRM RBBP7 MIS12 SF3B3 SYNCRIP GNPNAT1 ABCF1 PHKG2 ACSL4 SCAMP3 HAGH MTA3 NUDT18 ARSD LAMC1 RANGAP1 GRHPR GCKR NUP43 LETM1 SORBS1 MAPK1 CGNL1 NDUFA2 CSTF2T RAB3D LSM12 APRT CPSF6 ABCC6 DUSP23 MLYCD YIF1B SELENBP1 PTK2 L2HGDH NAGS AHNAK2 AIG1 LMNB1 TMEM220 NDUFB7 CAP2 UGT2B4 AUH DCAF11 PARP4

Column: Table6.xlsx-Common_factors_of_prognosis-Unnamed_2
Genes (27): PIGS SLC1A5 ATP1B3 ADH4 VMA21 PKM TPD52 PIGU CLIC1 CKAP4 TMEM165 PLOD2 ACSL3 NEU1 STARD5 AGTRAP XPOT YWHAZ ITPA CHMP4B TOMM40 FTCD LPCAT1 SORBS2 P3H1 COLGALT1 TMEM220

Column: Table4.xlsx-Univariate_Cox-Unnamed_2
Genes (179): ZSCAN29 ATP6V1C1 DCXR BHMT CBR1 RBKS BOK PON3 DNAJC13 MTHFS APOE GCDH SLC27A5 DHTKD1 NHERF2 AGTRAP XPOT TPD52 SELENBP1 MOCOS SAT2 TM9SF4 SELENOO MTNAP1 SHMT1 TPMT ITPRID2 PLVAP APOL3 CHMP2B CHMP4B MCEE SLC35E2B CRTAP STARD5 UBE2A MRPL2 SERPINH1 ADH4 IDH2 VNN1 ATP6AP1 SCRN2 HINT2 FECH COLGALT1 PYCR2 SLC37A4 ITPA HBB F10 ACLY BKGD ADH1C ANP32B IL1RAP NUP210 CCDC9 LRRK2 VMA21 LBR MMUT PEMT CACYBP PIGU TMEM220 TSPAN13 C4B ENPP1 ADH1B PEX11G NEU1 SNRPD3 SCLY RPL36A CPT2 LSM12 CHDH ADH6 TMEM165 BPNT2 PLOD1 ALDH7A1 ACO1 CLIC1 ACAT1 GALT PNPO G3BP2 FMO5 SORBS1 TSPAN9 PIGS ATP6AP2 ATP2B4 ACSL3 YWHAZ SERPIND1 KANK2 CRYZ CYP4F11 CAVIN2 RAB3D BCO2 MAT1A ADK FDXR HSD11B1 PLIN2 PIGK MYO6 SLC1A5 TMPO C2 NDRG1 NAA15 CYP2E1 SEC14L2 AKR1A1 FTCD ALDH9A1 CAP2 ITPR2 NDRG2 ASS1 HGD PLOD2 CNDP2 FMO3 DPYS CDH13 DYNLL2 P3H1 AHNAK2 IPO5 ACOX2 PLTP PRKCI ECI1 SERPINA7 PKM CYP4A11 P4HA2 ACYP2 CCDC92 SORBS2 AASS FAH GNS TTC39A PTMS CDKAL1 ATP1B3 IGF2BP3 RRAGD DDAH1 ENO3 UGT2B11 AFMID ZNRD2 MTHFD1 TOMM40 ALDOA VSIG4 MLLT1 HNMT MARCO AMDHD1 CKAP4 TMEM263 GPD2 SULT1A1 TNIP1 HNRNPA1 AKR1D1 GPD1 S100P AGT LPCAT1

Column: Table5.xlsx-TCGA_prognosis_related_genes-Unnamed_2
Genes (1525): NAT9 PSMB5 UTP18 CHD4 NUDT1 CLDND1 AGTRAP CBX3 TNPO1 GDPD1 SLC2A1 TSSC4 RBM14 MRPL17 TCF21 BTNL9 ANO10 TRMT2A AGFG1 ATG10 TACC3 UQCRH LARP4B LPP RHPN1 NHERF1 CDC25A UBLCP1 SEC61B SEPTIN11 POLR3A CDKN2A TRMU GPN3 HSBP1 PSMD14 CCDC112 LYRM4 SLC15A4 SAE1 PRKACB RUVBL1 S100A16 ATG7 UBE2Z GRB2 CAVIN4 PRDX6 ARPC1A PTDSS1 USP39 CPSF4 DUSP11 GPR107 RCC1 RRM2 WDCP NCBP2 GGA3 ZC3H3 FBL AK6 TMEM14B ZNF878 RAD54B MTRF1L SLC30A6 PPIA DAP3 RAB38 GSDME RNF34 NEDD1 ERN2 PSMC3IP CDC25B IFT25 NAT10 BRD8 WDR53 MCM6 DCP1A NRAS GTF2H1 QRSL1 KDM5C ACKR1 COX7A2L RRAS2 MTCP1 KIF9 DAGLA BSG TALDO1 FOXJ3 SMYD5 NSUN4 HNRNPF CASP2 HNRNPH1 SLC61A1 SUPT7L TDG CEP250 CDV3 POLR3D HRAS DNAJC8 BTBD3 CAD MTMR14 RIT1 WDR91 UBE2S E2F2 UBE2N CFHR3 STOML2 APEX2 STK32B PPM1G RICTOR ARHGAP21 EIF2B4 USP27X USP13 CENPL ADAMTS5 ATP6V0B ACACA ANAPC13 DNPEP SLC25A3 PES1 KDELR3 RAB42 TTC36 LIMK1 KIF3C NRDC MT-CO1 ADRA2B CDC7 MRE11 PHF5A ATP13A2 CLEC2L PAEP CERS5 LPCAT1 KCNJ11 RPP38 CEP55 PDCD10 CGRRF1 SCMH1 SPAST DDX11 TAF1B TTLL12 INPP5F TXNL1 ACE2 ACSL3 RAN NDC1 CEBPZOS SF3A3 DYNC2I2 TMEM220 TMEM164 SKA3 KIF15 SEC14L3 DYNC1LI1 NUDT17 RAB13 IQCC KIF2C NCAPD3 SCN2B DDX50 TYW5 DENR OGFRL1 CCDC6 CES3 AGPS CENPQ TIPRL FSD1L SPSB2 GIT1 PRPF39 USP48 COL24A1 GMFB WDR19 UBE2D2 PACS1 TMEM267 SNRPB GTF2H3 CFAP45 PRR11 AGPAT5 MAP3K4 CHGA POLR2H IL15RA PCLAF HJURP SLC10A1 RNF25 CDCA8 CLEC17A SRSF10 YARS1 RPF2 UIMC1 STARD3NL CCR10 HS2ST1 STARD5 DDX27 ABCC5 MCM3 MT-CYB MMP9 HSD17B13 POLR1F FIBP YTHDF2 ZBTB17 CCT3 MMS19 PTTG1 STXBP1 UBE2D1 UBA2 NUTF2 METTL21A CCNB1 MARCHF7 SPP1 SRL ASF1B GNG3 RPS8 CFL1 EWSR1 LDAH ATIC SLC36A1 ARPC4 GATC CCNL1 YWHAH RAB10 LIN52 CCDC97 CYB5R5 RUMY2 YBX1 ASPM RGS20 KIF4A AGA TBC1D30 TBX19 GLA DCAF16 RHNO1 RAC1 CA9 ERGIC3 AEBP2 CARS2 SCML2 RACGAP1 HDAC2 IGFALS RNF10 SESTD1 IKBIP LYPLA2 STEAP1B PTBP3 FANCA SUMO2 RAD1 MTHFR MRPL36 NAA40 CCDC163 ISY1 PPIE PUSL1 C3orf52 POLQ NOMO1 KCTD2 RPL8 TMX2 KIFC1 LRCH3 TJAP1 THAP8 SF3B5 TOPBP1 RARS1 GAPDH SLC11A1 IMPDH1 RAD51AP1 TSEN54 USH1G MARCKS HMGA1 FTCD ZDHHC3 KRTCAP2 ANAPC5 SGO2 RBFA NAP1L4 TMEM147 POU2F1 STK32C MMD TATDN2 TKT VCF2 BTBD10 N4BP3 C18orf54 EIF2B5 CAPG PLK4 PDRG1 PPP2R5B STXBP5 ANAPC1 SLC71A2 SNX7 CDC6 CPN2 POTEM SSRP1 RECQL4 BAK1 RPS6KA4 POLR3C CDKN2C PIGS GJA4 TCP1 U2SURP NCAPG2 TONSL WDR62 RAP1GDS1 RRP15 CDCA2 SLC2A2 PCID2 SUPT3H JAGN1 CDK4 PRR19 TUBA1C NAALADL2 ABI2 ABCF2 AP3S1 C2orf68 EIF3CL EIF4E2 RP9 UBXN2A RPN2 IARS1 VPS33A CFAP96 ZNF580 ENOPH1 GAS2L3 GABPB1 ZBTB24 PRMT3 PGM2L1 PON1 CYB561D1 PKM AATF BRMS1 CKAP5 NECAP2 CSTB UBA3 ACYP1 KTI12 TMEM184B MRPL1 RIOK1 SNRPA SHISA9 PA2G4 RTL8A STMN1 DCTN5 EGLN3 ENG CDK16 RRAGC MAPT ATP6V1F BMPR1A SFPQ LRRC42 ZNF576 CSGALNACT2 MRPL58 STK35 DPH2 NFXL1 CORO7 GOSR2 CAPN10 MYPOP STK39 BLTP2 TOMM40 FHL3 BOP1 RAB29 SURF4 LAPTM4B NUP205 PLK1 TMC7 SRSF9 CMSS1 ADAM9 FKBP4 KNOP1 IFT172 CDKN2D SRGAP2C AHSA1 RTL8C KDELR1 LIN9 IPO13 ADCK1 APIP PPARGC1A DARS2 RIPK2 MRPL18 CEP164 SYNCRIP EEF1B2 SGPP1 CENPA MXD3 FEN1 CCDC134 TRAF3 DDOST MYLK2 BCL2L12 DEF8 ARMC1 SIDT1 TICRR HSDL1 DHX37 USB1 DNASE1L3 HSBP1L1 TXLNA FAM50A CDC20 RECQL5 RITA1 PRMT1 PCBP2 CDC25C THOC1 PFN1 CELSR3 SLC35H1 CHTOP NABP2 FHDC1 USF1 TMEM79 DNAAF5 ANGPT2 BRMS1L TLCD1 GRSF1 XPO5 TMA16 ACOT8 RMI2 SMNDC1 RAB32 ZNF207 PACC1 CTU2 RAB7A NCDN GPHRB SART3 DDX52 KPNA2 PAXBP1 TUBG1 P3H1 GTPBP4 ESR1 GSR PTDSS2 FOLH1 YIF1A MATN1 CLMB TYW3 CHAF1B ATF1 EXTL2 EMC8 TMEM126A SLC9D1 CFHR1 PRR3 ATP6V0A2 MRPL3 MTCH1 AMD1 GSS ALG6 AGO4 NADSYN1 CSE1L TRAPPC3 CORO1C PRR7 SNX5 CCT7 RYK EEF1E1 B4GALT2 GPC1 NDUFS5 DLGAP5 GEMIN2 ATG4B CDK5R1 CPSF3 ADO PPP1R14B CENPH NAGPA NEIL3 SSR3 VANGL1 STIP1 SLC41A1 LRR1 CAP1 CMTM7 ENAH BIRC5 ITPA LHFPL2 RNF8 IFT52 CSNK1E PAFAH1B2 LARS1 RPL35A HDAC1 CARS1 YKT6 SLC66A1 BBS7 TAF4 LZTR1 ACP1 TP53RK HS1BP3 PPAT LAGE3 FUCA2 PSMD1 COMMD3 ANKZF1 FANCF EIF4E RTN3 SPPL3 CCDC34 KIF18B EFTUD2 S100PBP DHX34 SLC38A1 ANAPC7 XRCC5 CORIN PLOD2 RAB6A RMI1 ANLN KIF20A CAPZA1 H3C3 CENPM MCM8 DYNLT1 ANKRD26 FUBP1 ITGB1BP1 TMA7 PRPF3 UROD C20orf144 PUM2 EXOSC3 CYSTM1 CSRNP2 UQCC3 RTCA COASY CGREF1 NPLOC4 UNC119B YRDC ARL2 RXYLT1 RAB5C PSMB2 HSF2 DAZAP1 ADPRS IRAK1 NLRP6 ILKAP HM13 PSMD9 CLTA MAST2 CIMAP3 OPA3 PBK POP5 TRIM27 PANK2 SPATS2 ATF4 NKX3-2 DNAL4 BFSP1 DNAAF10 COA8 DTYMK RWDD1 ECD TAF12 SARS1 PSMD4 ESCO2 CLN3 KARS1 CUEDC1 PTP4A2 BAG2 PFKFB4 CYB5R3 TMEM237 SAMD1 HROB CCDC137 POLR3F DEPDC1 SRD5A3 MED6 PDE2A PLCXD1 TCN2 BCAT1 KRABD3 COLEC12 GYG1 SAMD13 POLR1G PHOSPHO2 SLC1A5 PLEKHH1 STX3 SLC25A39 FANCL FLOT1 VMA12 ABAT ABCC10 SLC41A3 ALG3 SOCS2 THAP11 SEPHS1 SF3B4 RPP40 ELOVL1 LTBR SFR1 TPI1 SAC3D1 SLC29A3 CENPE BRAP CCNY DTL ZWINT CTHRC1 RNFT2 GSK3A UQCC6 URI1 SPDL1 ZNF620 IFT56 C1orf159 PSMD11 ADM CEP131 GRM8 ATP1B3 SF3B6 SEC22C ZBED8 LEPROTL1 RPUSD3 BUD13 RAP1A TRPC4AP DYNLL1 ISG20L2 TROAP KMT5A QSER1 GLMP OIP5 PRELID2 HAUS6 CLEC5A MED15 TMEM167B CEP170 QTMAN CENPK TTYH3 TCN1 IMPDH2 DDX55 GTF3C2 EPHX4 GCLM HNRNPLL SPIN3 CNOT11 FPGT ZRANB2 EIF5B GNL2 TTLL1 BUB1 STARD3 MMP1 SLC35G2 TARBP2 MOB1A MEX3C ARL5B AKIP1 PRKAG1 PGD DMGDH RPUSD4 TOMM34 ITGB3BP AURKA TMEM120B NBPF1 EIF3I MTMR2 CAPZA2 B4GALT4 ERI3 DNA2 EXO1 ADAM12 BTF3L4 BRI3BP CALCR NOP56 SUV39H2 STARD4 GRPEL2 TOMM22 PFDN4 CHAC2 EIF6 TAF3 UBE2E1 XTBD1 ZNF182 YIF1B CLCNKB E2F6 GRK6 CTSE RRP8 QTGAL SLC16A11 PAF1 AP2M1 PYM1 KCTD10 CDCA5 LDHA SKA1 RPLP2 NDUFAF2 ACTR6 NEK2 ARFRP1 KLHL23 BPGM PGBD1 NCAPH POLR2L ZNF408 TARS1 PIGX OAZ1 COIL KIAA0930 ESPL1 CC2D1B ZC2HC1A AFM DHRS13 ARHGEF39 ATP6V0D2 WDHD1 ZNF346 NUP37 ZFTRAF1 RAE1 RUMY1 RRP12 TMEM11 DTX2 HSF1 VEZT AP5Z1 WDR46 GARS1 DPH3 VPS72 WDR4 FAF2 ALYREF BRK1 MRPS7 FKBP1C MRGBP PAK1IP1 TYMS WDR76 MPV17 ADH4 CCAR1 POGLUT3 SDF2 TPX2 DMWD SMTN IQGAP3 MRPS5 KLHL17 ABI1 LAMB1 FAM178B CDYL ZBTB11 RABGGTB BZW2 REEP4 HDAC11 B4GALT3 TRMT6 CREB1 SNW1 GGA1 RANBP1 SMIM14 METTL18 TMEM115 PPIL1 RHOC ANGPT4 CPS1 MRTO4 SHKBP1 SPC25 ABCF3 CCDC167 MARCKSL1 LLPH EIF1B HEATR3 OTOG RNF24 TBL1XR1 ABCC1 MAP3K9 FNTB TCF19 PPP1CB DDX56 LCAT ASCC1 CSNK2A2 SLC25A15 CYP19A1 TMEM185B SREK1IP1 C14orf119 SFN COPS8 YWHAZ TMEM234 DHRS1 CREB3 NUF2 CSNK1D JPT1 TPD52L2 HMMR RNASEH2A IBSP YWHAB DUSP12 FNBP4 PKMYT1 MIX23 CDCA3 GPRIN1 TMEM81 PIGO UBE2T ECT2 VMP1 ZCRB1 C18orf21 RABIF SRSF2 TOP2A HSPA4 NEU1 AAR2 TRIM16 ZBTB40 SLC38A12 HDC ATXN7L2 PACS2 GPATCH4 SLC38A4 ETF1 XRCC6 MRPL48 TMED2 VPS37C RAD54L STK4 RBM28 MMP10 MYL6B CCDC50 IL18RAP ACOT7 WDR45B NANP INTS13 C1orf52 MARS1 GRIN2D FKBP1A PFKP CLEC3B VPS45 SLC39A10 E2F8 MRPL10 ACVR2A MAD2L1 METTL5 ENTR1 PRDX5 ANXA10 CYTH2 CIT NUP85 CHCHD2 DBF4 DLGAP4 SRPRB ICMT YIPF5 RPS19BP1 FASTK SPIN2B PPARG EXT2 ARHGAP39 UBE2J2 B3GAT3 USP21 HNRNPA3 THAP2 MED19 HCCS CDC123 SPINDOC CCT4 SMG5 RPIA CHP1 IER3 FNDC3B EIF2A TEDC2 EXOSC10 B3GNT4 CLDN18 RHOQ DNAJB2 TBCB EIF3B IER3IP1 SORBS2 CFHR4 YEATS2 RBM17 RAMP3 FAIM TPD52 CLPTM1L DPF1 TIMM23 EIF3M CSTPP1 GNA14 NPM1 GMPPA MFN1 EIF3D RPL5 SEC61A1 MACROH2A1 EIF2S2 GNAI3 TARDBP COPS7B MAPK7 ANP32A VEGFA UPF3B OGFOD1 DUSP23 PIGU ACIN1 GTPBP2 PPP1R12C PDCL3 CDC42 ZNF202 ARL8A SMIM20 NDC80 KHDC4 ELMO2 SLC16A3 TET1 ARL1 CD58 PPP2CA TRIP13 PSMD13 PUDP BOD1 TCF3 G6PD EDC3 GLMN PNN OLA1 SMPD2 BRSK1 HMGCS2 ENTREP3 H2AZ1 ERCC6L VSIG10 MRPS15 KATNA1 EXOSC5 VASP NPAS2 KIF11 CDC26 DENND6B CSTF2 CINP PRPF19 FAM20A SMARCD1 POLR1C SNRPC MRPL37 KPTN EMC1 RBM45 MAP3K11 PUS1 TOMM40L TMF1 SMIM12 SH3GLB1 SLC22A1 WDR43 PARD3 LRP4 CTSC CDK1 C12orf76 ALKBH1 SNU13 GLDN FBXO5 SLC7A11 EZH2 FANCE HOXD10 GNPDA1 HSPA4L FTSJ1 MOB2 CHEK1 KRABD4 DOCK7 XPOT MYBL2 KIF2A ATG12 VOPP1 RALA CD2BP2 MCM7 THOC7 ARMC10 PSMA7 RMP64 SZRD1 VPS29 CRIPT HRG ZFP69B CNPY4 PRCC GINS1 SRP68 PYGB XRN2 TMEM14C CKAP2L CEP57L1 RAP2A EMC3 SRSF11 POU3F2 SNX16 LYSET ZBED4 TMX1 ARMC7 PRKAR2A FOXM1 RIC8A EIF1AD NUP155 RPAP3 G2E3 RPS14 PACSIN2 E2F7 SGO1 COMMD2 TMED5 ZNF532 LNPK MID1IP1 AMMECR1 SELENON TIPIN ENO1 GTPBP6 DENND5A KLHDC3 HSP90AA1 METTL9 ST3GAL3 SEC61G TIMMDC1 REXO4 TRAIP KDM1A BICD1 ADISSP KHDRBS1 TMEM165 CENPI COPB1 KIF18A FABP6 ARMC2 POMGNT1 SEPTIN2 IQCB1 SEC13 SMOX UBXN11 MACIR ERI1 GNB1L RNF114 OSGIN2 FLVCR1 ETV4 MITD1 CYP2C9 EFNA5 EBNA1BP2 VMA21 CCDC127 FBXO30 LAMTOR5 ARHGAP11A FEZ2 FBXL19 RUMY3 CFAP44 PHC2 MPHOSPH6 ORC1 METTL6 SNRPB2 MGME1 TINAG CHORDC1 C1orf122 PDCD11 CREG2 C5orf34 SLC30A5 IDH3B RNASEH1 MOGS PAFAH1B3 SMIM26 NSUN2 SLCO2A1 TSLIG1 LSM4 LRRC41 DRC11 ZNF133 PTGES3 BAZ1A CHMP4B RNF145 LCMT1 TPRA1 GTF3C6 TRAPPC4 INCENP CD320 MED10 EYA1 ZSCAN26 G6PC1 DCAF13 ZFP41 TOE1 CLIC1 PCMT1 BRD9 POLR2G HDGF MRPL11 GPD1L ADGRG3 ANXA5 MED8 PTRH2 PPIH DNTTIP2 UBE2L3 SLC25A19 PTPRN MASTL DEDD TRIM37 PSMG3 XPO6 HOXD9 HINFP ZNF691 CEP85 DRAM2 FASTKD4 BAMBI EED LSM10 BLOC1S4 EFNA4 FUNDC2 TRNAU1AP GVQW3 FAF1 CYB5D2 AGR2 PPHLN1 CBX1 SMS GPSM2 SIRT6 MAPK3 OTUB1 SLC48A1 CNTN6 CLCN2 MELK TFF2 SPP2 CNTNAP1 MESP2 DPYSL4 ST6GALNAC4 PPP2R3A PSMA5 TIMM17B KANSL2 SANBR PRPF38A MRPS12 EEF1AKMT3 CPSF6 KIFBP DNTTIP1 CCDC149 XCR1 DCLRE1C LLGL1 CCNF MRPL9 HTRA3 ILF2 TDRD5 METAP2 TCOF1 DTNBP1 PPP2R1A HSPA9 MSANTD3 GYS2 IMP4 SNRPD1 SHLD3 RCN2 SOX11 JOSD2 ERH UBE2M TRAF2 MTF2 DR1 LY6H CLSPN AKT1S1 MYCBP GUCY2C MEN1 INSYN2B SLC52A2 TRIM54 EXOSC9 TM2D1 MAPKAPK5 PLCB3 DCK RUMY4 ARF4 METTL23 FAM219A ATP6V1E1 AUP1 LTV1 SNX17 POC5 LUC7L3 RPL7L1 DMAP1 PCNP DRAM1 LOXL3 MBOAT7 KIF22 UPB1 NID1 WRAP53 DLAT CETN3 FTSJ3 CNOT9 DHDH COPZ1 ELP6 BCL7C RAET1E HTATIP2 HILPDA MANBAL UCK2 CDCA7L DIAPH3 SPC24 WASF1 SIX1 HACE1 MKNK1 ODC1 FBXO45 ZDHHC18 AAMP CENPO EME1 DTNB CCDC192 STXBP4 TMEM106C MAN1B1 CCDC77 AUNIP CKAP4 BCORL1 ASNSD1 DPM1 DRG1 CSNK2A1 BCL10 MCM10 EXTL3 CNOT6 SH3PXD2B NUDC EIF2S3 SPAG5 TXNL4A FRMD1 DCHS2 SMARCAL1 RRP9 ACTR5 ENO2 COPRS PNMA1 PRIM2 B4GALT5 THAP4 CAMTA1 RRP7A ANKRD24 COLGALT1 PRDM15 ZSCAN12 SRM VPS26A TRMT61A GAN PRR13 METTL2A RALY EXOC3L2 SVBP DBF4B FAM24B GDI2 CDT1 PRELID3B MAMSTR POF1B AKNAD1 CXCL1 PGF MAFG NAP1L1 MED22 UTP11
